Paper: PMC4522587
Source: Rummagene, which extracts columns of genes from supplementary tables. Genes are given as human symbols even where the study used another organism, and not in the table's order.

Column: main.nxml--Molecules
Caption: and have activated intracellular signaling axes such as AKT or MAPK in 20–35% [4–6] (**Table 1**)  Molecular events in CUP patientsHER-2EGFRc-KitPDGFRp53VEGFCD34TSP-1HIF 1αMMP-2MMP-9TIMP-1E-CadherinEMT-phenotypecMetpMAPKNotch 3PTENpAKTpRPS6p21
Genes (11): THBS1, MMP9, CD34, EGFR, MMP2, PDGFRB, TIMP1, ERBB2, VEGFA, TCEAL1, PTEN
